Paper: PMC8883538
Gene lists read by software from the paper's tables and supplementary files (Rummagene). Names were converted to human gene symbols, whatever the organism studied; row order is not kept.

Column: 2020_257246_WEINREB_TABLES_SUPPL.xlsx-Table_S2-Unnamed_1
Genes (539): AAMP AAR2 AASS ABAT ABCA5 ABCB5 ABCB8 ABHD17C ABRAXAS1 ACAA1 ACAD8 ACO2 ACOX3 ACOXL ADGRB3 ADPRH ADSS2 AFG3L2 AGK AGPAT2 AGRP AKAP10 AKAP11 ALDH4A1 ALDH7A1 ALG12 ALKBH4 ALKBH8 ALOX5AP ANAPC13 ANKRD13C ANXA13 APBB1 AQR ARG2 ARHGAP44 ARHGEF38 ARL4D ARMC2 ATMIN ATP11A ATP5F1E ATP5PD ATP6V0B ATP6V0D1 ATP8B1 ATP8B4 ATPAF1 ATR ATRAID BABAM1 BAG3 BBC3 BBS4 BCAP29 BCCIP BCKDHA BCL3 BCS1L BRF2 C2CD4A CA2 CACTIN CAMSAP3 CAPN8 CASP8AP2 CCDC17 CCDC175 CCDC180 CCDC59 CCDC82 CCNE2 CCNG1 CCNH CD164 CDC45 CDC6 CDH1 CDH17 CDK11B CDKN1A CEACAM1 CENPX CEP76 CEP83 CHAF1B CHCHD10 CHKA CHMP4C CHRNB2 CHST10 CHUK CIITA CISH CNPY2 COIL COLGALT2 COPE COPZ1 COQ3 COQ7 COX18 COX4I1 COX4I2 COX6B2 COX6C COX7A2L COX7C CPAP CPTP CREBZF CRIPT CRLS1 CRNKL1 CSTF3 CWC25 CXXC4 CYP2R1 DAB2 DAD1 DCHS2 DDOST DDX23 DDX27 DDX39B DDX42 DDX56 DHX15 DHX16 DHX38 DHX8 DLAT DLEC1 DNAH6 DNTTIP2 DOCK5 DPM2 DTD2 DYM DYNC2LI1 E2F7 EAPP ECD EEF1AKMT1 EEF2K EEFSEC EFTUD2 EGFL7 EIF4A3 ELAVL2 ENTPD6 ENTREP2 EPCAM ERBB2 ERH ERI1 ESM1 ESR1 ESRRA ESS2 ETV1 F5 F8 FAAH FAAP24 FAHD1 FAM110A FAM174B FAM185A FASTKD4 FBXL15 FBXO38 FBXO7 FCF1 FER1L6 FITM1 FKBP4 FRG1 FRS3 FSD1 GCFC2 GCM2 GDI1 GMDS GMNN GNG2 GNG3 GNPTG GOLGA7 GORAB GOT1L1 GPANK1 GPATCH3 GPC4 GPN1 GPN2 GPRC5C GREB1 GREB1L GRHL1 GRK5 GSTO1 GTF2E1 GUCD1 GYPC H6PD HAS3 HEATR6 HEPACAM2 HMG20A HPN HSD3B7 HSF1 HSPA4L HSPA9 HSPB1 HSPE1 HSPH1 HTATSF1 ICE1 ICE2 IDUA IFNGR1 IFT81 IGFBP7 IKZF5 IL34 IL6R IPCEF1 IRF5 ISG20 ISY1 KAT14 KCNB2 KCNE4 KIF19 KIFBP KIN KLHL7 KMT2E KRT8 L3MBTL1 LAMB2 LATS2 LEMD3 LHCGR LMAN2 LMOD3 LNX1 LRP10 LRRC39 LRRC7 LSM4 LSM6 LSM7 LSM8 LTBP3 LUC7L LYRM7 LZIC LZTR1 MAGOH MANBA MAP2K1 MAP3K20 MBOAT1 MCFD2 MCM10 MCM2 MCM3 MCM4 MCM5 MCM6 MDM2 MED10 MED22 METTL16 METTL22 MGST2 MICAL1 MIX23 MLF1 MMP19 MOXD1 MPPED1 MRPL27 MRPL9 MRPS31 MRPS33 MRPS5 MST1 MT-ATP8 MT-ND2 MT-ND5 MYH6 MYLK3 MYO1D MYO5C NAA20 NCDN NCOA5 NDUFA7 NDUFAF7 NDUFB7 NDUFV1 NHEJ1 NHP2 NKAP NMD3 NME3 NOLC1 NOSTRIN NPHP4 NPM3 NPPC NPR3 NPRL3 NQO1 NRDE2 NSMCE4A NSUN2 NTAQ1 NUDT8 NUP42 ODAD1 ODR4 ORC1 OSGEP P2RX2 P2RX5 PABPC4 PARP3 PBLD PCCA PDE6D PDZK1IP1 PFAS PHB1 PHF5A PHLDA3 PIDD1 PIK3AP1 PLAAT1 PLD2 PLEKHG2 PLEKHN1 POFUT2 POLD2 POLDIP2 POLR2B POLR2D POLR2K POLR2L PPARGC1A PPIE PPIL4 PPP1R16A PRDM14 PRIM1 PRMT7 PROM2 PRPF3 PRPF31 PRPF38A PRPF4 PRPF6 PRPF8 PRR13 PTP4A1 PTPMT1 PTPRH PUM3 PWP1 PWP2 PXK RAB11A RABL3 RAD51 RAE1 RASSF6 RBL1 RBM19 RBM42 RECQL4 REXO1 RFC4 RGS4 RHPN2 RIF1 RIPOR2 RNF183 RNF24 RPA3 RRN3 RTCB RUVBL1 RUVBL2 S100A11 SACK1C SAFB SAP18 SAP30BP SART1 SART3 SASH3 SASS6 SAXO2 SCAMP4 SCGN SDE2 SEH1L SELE SELENON SESN3 SF3A2 SF3A3 SF3B2 SF3B3 SF3B4 SF3B6 SH3D19 SHE SHTN1 SLC18A2 SLC25A35 SLC27A6 SLC36A4 SLC4A1AP SLC52A2 SLC6A7 SLC7A1 SLC7A11 SLC7A4 SLC9A2 SLCO3A1 SMIM15 SNAPC3 SNAPC4 SNN SNRNP200 SNRNP27 SNRPA1 SNRPB SNRPD1 SNRPD2 SNRPD3 SNRPE SNRPF SNRPG SNUPN SOCS2 SPCS1 SPINT2 SQOR SRP19 SRRM2 SRSF11 SSB SSNA1 SSR3 STAB2 STAM2 STAT4 STOM SUGT1 SULT1A3 SUPT7L SUPV3L1 SVBP SYNC TAF10 TBC1D10C TBC1D20 TCP11L1 TDRD6 TFIP11 THEMIS2 TIAL1 TICAM1 TIMM29 TINF2 TM7SF2 TMA7 TMCO1 TMED8 TMEM161B TMEM183A TMEM47 TMEM62 TMEM67 TMPRSS2 TMPRSS9 TNFRSF18 TNFSF10 TNMD TNRC6B TOE1 TOMM5 TOMM6 TP53 TRA2A TRMT112 TRPV4 TTC19 TTL TTLL7 TTN TXN TXN2 TYK2 UBXN8 UGDH UGT8 UPB1 UQCRH UQCRQ URI1 USP37 USP39 USPL1 VAMP8 VPS4B VRK2 VSIG10 WDR53 WDSUB1 XAB2 YIPF3 ZC3H11A ZCCHC9 ZGPAT ZMAT5 ZNF407 ZNF521 ZNF593 ZNF770 ZNHIT2 ZNRD2 ZPR1

Column: 2020_257246_WEINREB_TABLES_SUPPL.xlsx-Table_S3-Unnamed_1
Genes (416): AARS1 AASDH ABCC10 ABCC3 ABTB1 ACAD11 ACADL ACOD1 ACTR3 ACY1 ADA ADAMTS7 ADD2 ADH5 AGBL5 AK9 AKT1S1 AMH AMT ANAPC15 ANKRD13A ANKRD16 ANO6 AOC2 APOA2 AQP7 ARHGEF39 ARL5C ARMC5 ARRDC2 ARSJ ASB4 ASCC3 ASPG ASPM ATG10 ATG7 ATN1 ATOSA AVIL BAG5 BBX BCAS3 BCL2L13 BLOC1S6 BZW2 CALHM6 CAP2 CAPN15 CASP9 CASTOR1 CBLB CCDC102A CCDC28A CCNB3 CCNI CD83 CD99L2 CDC14B CDC42EP2 CDK1 CDK19 CDKN3 CENPF CEP170B CEP72 CEP78 CERKL CFDP1 CFP CH25H CHST15 CHST7 CKAP5 CKB CLPB CNOT6L COBL COL6A1 COL6A2 CRELD2 CRPPA CRTC2 CSF2RB CSK CSPG4 CSPP1 CTNNAL1 CTSK CTSZ CUL4A CYB5R1 DCAF6 DCLRE1B DEPTOR DERL3 DFFA DHODH DHX58 DIAPH2 DIAPH3 DISC1 DNAJC4 DNAJC8 DQX1 DTWD2 DUSP5 DUSP7 EFNB1 EGR3 EIF2AK2 ELMO2 ENPP1 ENTPD1 EPHB6 ERI2 ERO1A FAHD2A FAM120B FAM219B FAM234B FANCE FAXDC2 FBXL17 FBXL4 FBXO25 FBXO31 FBXW4 FCER1G FGFR3 FKBP5 FOXF1 FOXK2 FOXN4 FOXO1 FOXO3 FOXO3B FRA10AC1 GAMT GATC GBP1 GGPS1 GLYCTK GNAI2 GP9 GPAM GPAT3 GPER1 GPR52 GRK6 GSTK1 GUSB H1-10 H2AX HBP1 HDAC8 HDAC9 HECTD4 HERC1 HERC2 HEXA HFM1 HHAT HIPK2 HMGA2 HMGN3 HMGXB3 HSD11B2 HSD17B8 ICAM3 IER5 IER5L IFRD1 IFT74 IGF2BP3 IKBIP IL10RA IL10RB IL1B INTS2 INTS6L INVS IQCE IQGAP3 IRAK3 ISOC2 ITGA4 JUND KIF13A KIF14 KLF13 KLF17 KLHL22 KLHL28 KLHL8 KPNA2 L3MBTL3 LACC1 LAMA1 LCLAT1 LENG9 LETM1 LIMCH1 LIN28B LLGL1 LRCH2 LRP8 LRRK2 LTA LXN LYPD6 MAB21L1 MAD2L1BP MAPK7 ME1 MECR MELK MEPCE MEX3B MIER2 MIMS2 MINK1 MIPOL1 MKRN1 MMD MOCOS MPP1 MRAS MRPL2 MSGN1 MTERF3 MTFR2 MTHFD2 MTHFR MTMR12 NAE1 NAPEPLD NEIL1 NEK2 NEURL1B NEUROD4 NIN NR4A1 NR4A3 NR5A2 NRIP2 NT5DC2 NUDT17 NUSAP1 OIP5 PACSIN2 PANK2 PAPOLG PARPBP PARVB PBX2 PCBD1 PCBP4 PDIK1L PDK1 PDK4 PEPD PER2 PER3 PEX10 PEX11B PEX26 PEX6 PGAM5 PHACTR1 PHGDH PHIP PHKA2 PHYKPL PIF1 PIGL PIGT PIN1 PLBD1 PLCXD1 PLGRKT PLIN2 PMAIP1 PMEPA1 PNPLA2 PNPLA6 POLM POLR2A POMK PPCDC PPP1R10 PPP1R26 PPP1R9A PPP2CA PPP2R2D PRKCQ PRKDC PRXL2B PSPH PTPN12 PXMP2 PYCARD PYROXD2 R3HCC1 RALGPS2 RANBP10 RAP1GDS1 RAP2C RAPGEF3 RAPGEFL1 RAVER1 RBP4 RECK RGS2 RHBDD1 RILP RIOK3 RNF114 RNF7 RPS6KA5 RPTOR S1PR1 SCML2 SCUBE1 SEC24A SECISBP2 SELENOP SEMA3B SEMA3D SENP8 SERINC5 SERPINE3 SGK1 SHC3 SLC16A10 SLC1A4 SLC2A12 SLC30A4 SLC37A2 SLC60A2 SLCO2B1 SNX25 SOD2 SORCS2 SOS1 SOX12 STARD4 STAT6 STK35 STX17 STX2 SYDE2 TADA2A TBC1D2 TBC1D8 TCAIM TCHP TCP11L2 TECTA THAP1 THAP11 THEMIS TIPE1 TKFC TLE5 TLN1 TLR1 TMEM106C TMEM107 TMEM11 TMEM218 TMEM229B TMEM65 TMOD4 TMT1A TNPO1 TOP1 TOP2A TOR3A TP53INP2 TRAF5 TRIL TRMT6 TSNAXIP1 TTLL12 TUBA1B TYSND1 UBE2E2 UBXN11 UCP2 UNC93B1 USF1 UVRAG UXS1 VAT1 VPS13C VPS13D VPS26C WBP2NL WDR62 WHAMM WIPI1 XIRP1 YPEL3 YPEL5 ZBTB18 ZBTB20 ZBTB22 ZBTB34 ZBTB37 ZBTB41 ZER1 ZFAND4 ZFHX4 ZNF512 ZNF703
